Paper: PMC4524462
Source: Rummagene, which extracts columns of genes from supplementary tables. Genes are given as human symbols even where the study used another organism, and not in the table's order.

Column: ijn-10-4797.pdf-5-Formulation
Genes (5): F9 F10 ATP5PF F8 F7
